Paper: PMC151282
Gene lists read by software from the paper's tables and supplementary files (Rummagene). Names were converted to human gene symbols, whatever the organism studied; row order is not kept.

Column: gb-2002-4-1-r1.nxml--Human_gene
Caption: large gene family (the ETS-domain family) found by our GeneFamilyScan software (GFScan [10], Table **2**)  ETS-domain genes' location and related CSEsELK4ETV3/PEP1ENST00000239810*FEVTEL2ETV1ENS00000297422*ETS1FLI1-ETV6C12000289†ELK3ENST00000299272*ETV2/ER71SPIBERFENST00000270081*ETS2GABPAERGELK1
Genes (13): ELK1 ELK3 ELK4 ERF ERG ETS1 ETS2 ETV1 ETV6 FEV FLI1 GABPA SPIB
